Gene lists read by software from the paper's tables and supplementary files (Rummagene). Names were converted to human gene symbols, whatever the organism studied; row order is not kept.

Genes (6): OAS1, OAS3, CCR5, LRRC2, IFNAR2, ACTL6A
Column: 41467_2022_Article_34016.nxml--Gene
Caption: We leveraged GWAS summary data from the COVID-**1**  Predicted gene expression in blood-COVID-19 associations for likely causal genes based on COVID-19 Host Genetics Initiative dataACTL6ALRRC2RP11-24F11.2FLT1P1CCR5OAS1OAS3LRRC37A4PRP11-707O23.5DND1P1IFNAR2

Genes (565): TMEM70, G6PD, CEP19, DOCK8, FTO, PTGER2, AP1S3, FANCI, LIPC, ELANE, RETN, XYLT1, IFNGR1, SETD2, ACP5, ZAP70, KCNJ11, CFB, ARL13B, TRAPPC9, EPHX2, IL10, GRHL2, DAOA, POLR3A, SDCCAG8, SCGB3A2, MPDU1, CD244, IFNG, WNK4, ATRX, FLI1, C1QB, OTULIN, PRSS2, NSUN2, TBX21, MUC1, IYD, SYN2, LYZ, BRAF, HYOU1, PIEZO1, NPHS1, SKIC2, HLA-G, ADAM17, GHR, RAG1, APOA5, FCGR2A, MEFV, VHL, SERPING1, HMBS, INSR, ACVRL1, EGFR, CHD7, THOC2, TSC2, TNFAIP3, JAK2, MYT1L, LIPE, IRGM, ZDHHC15, FOXF1, STX16, WAS, PTEN, GLA, PTPN22, EHMT1, IL21R, XPNPEP3, F2, THPO, CASP10, TTC7A, CPOX, IDS, IKBKG, WT1, LDLRAP1, HLA-C, WFS1, CEP290, EIF2S3, SAMHD1, KISS1R, PCCA, BMPR2, IGSF1, HSD17B3, ECE1, HMGA1, JAG1, COG6, XRCC4, HPS1, ZBTB20, NEUROD1, GPIHBP1, HSD11B2, KRT10, VPS13B, GPD1, UMOD, TALDO1, TMEM127, PRKAR1A, APTX, PAH, IL6, FASLG, C1QA, TTC8, CARD14, DGAT1, PIGH, MGP, DUOXA2, TMEM67, MSMO1, GJA1, MSN, NSMCE2, STX11, RFXAP, CYBA, NFU1, PIGM, C3, MAX, C1QC, STXBP2, CIDEC, MMACHC, RET, CYP17A1, TGM5, MKKS, GLRX5, FOXP1, RBMX, CRY1, PFKM, ZMPSTE24, CUL3, C2, CHI3L1, OSMR, IGF1R, SUGCT, VMA12, ABCA1, HLA-DRB1, PDE11A, CASP14, OCRL, PCNT, NCF2, CD247, NFKB2, SIN3A, PGM3, HNF4A, CACNA1D, BBIP1, CEL, CFTR, UNC13D, FGA, ADRB3, NFKBIL1, CD2AP, BBS10, MBTPS2, BLK, FOXD3, SH2B3, IGF2BP2, INS, CACNA1H, SPINK1, TUB, SUOX, RBM8A, OFD1, NCF4, CTNS, ABCC8, RTEL1, PPP1R17, LARS2, PAX4, MPI, APPL1, KANSL1, TP63, ACTA2, CFAP418, SCNN1B, CD46, INPP5E, BCL11B, CALR, APOB, SLC2A10, XIAP, WNK1, LCAT, GINS1, PCSK9, SGPL1, PDE4D, ABCC6, POMC, CAPN3, BBS7, MUC7, F13A1, CSTA, NME1, HPGD, TGFB1, MAN1B1, MTFMT, ALOX5, LMNA, DRD3, DYRK1B, PLIN1, LHX4, ELOVL4, DCTN1, PLCG2, RAG2, NFIX, SERPIND1, SLC22A4, BBS5, UBE3A, ALMS1, NPHP1, H6PD, LZTFL1, MEGF8, COL4A3, AGPAT2, SLC37A4, ERCC2, IL7R, PRPS1, HABP2, CARD11, PADI4, CCND1, COL4A5, SLC9A3, IFT27, PRKACA, KRT18, CFI, AIP, ODAD3, VMA22, SALL4, CDSN, TAF1, PRF1, TSC1, AKT1, ARHGAP31, APOL4, IL4R, BBS4, THBD, ITGA8, CHST8, PDE3A, IFT54, RAI1, DHCR24, NLRP3, ZNF687, PNPLA2, BLM, PHF6, GCK, PEPD, STAT1, ADA, RAB23, NOTCH1, PROK2, GDNF, UCP3, LAS1L, NDN, LOX, HNF1A, TG, PTRH2, KRT8, OPLAH, HACE1, SLC7A7, NTRK2, PDSS1, MAPK8IP1, GANAB, FN1, DNASE1, PRNP, BANF1, SEMA3E, MYH9, RFX5, CLDN1, COQ7, FERMT3, IFIH1, DNASE1L3, GPD2, HGD, IL13, WIPF1, CYP21A2, CEP57, EBP, SMARCAL1, KCNJ5, SLC25A4, PCCB, PTPRC, C8A, SERPINA6, TMEM237, PEX5, IL21, NCF1, NR0B2, CIITA, MTTP, SHOC2, SLC2A2, MAFB, TBX3, KIF1B, EDA, IL2RA, FOXP3, GCGR, SCN2B, POU1F1, NEK9, GTF2H5, NF1, SMAD4, STAT3, SLC16A2, CYBB, HBB, IFT74, CYP11B1, PPP1R3A, HSD11B1, LDLR, MEF2A, SPINK5, CAV1, RSPO1, PRODH, BBS1, MVK, BCS1L, PRSS1, TRAIP, NKX2-1, SLC30A2, XYLT2, RTN4R, DNAJC3, LIPA, IL10RA, MAP3K7, ABCG5, SEC61A1, FAS, GK, G6PC1, CTLA4, PDGFRA, COL4A4, TRIM32, BBS9, PSMB8, AGRP, ERCC6, POLA1, SNRPN, PTPN1, PLA2G7, AKT2, IRS2, DDX41, B2M, ABCB4, APOC2, TPO, SC5D, CAST, PHKA2, C4A, NOD2, EPOR, PROP1, KCTD1, COX4I2, HLA-DQA1, FMO3, CYP27A1, FECH, PCSK1, DNAH1, APOL2, ACTN4, C1S, SLC17A3, ERCC4, CBS, KLHL3, TTPA, EIF2AK3, CUL4B, SLC5A5, PIK3CA, BMP4, PPARG, PKD2, SRD5A3, DHCR7, MAGEL2, LRBA, SLC25A13, ADNP, CD55, TANGO2, SMPD1, ARMC5, HNF1B, BCOR, SOX3, LEP, SALL1, HNMT, NLRC4, LIG4, MCM8, ENPP1, RBCK1, MSTO1, FLG, IFT172, ATP2A2, MTNR1B, CFHR1, TNF, WDR35, EXOSC2, ABCG8, GATA1, DYNC2I2, HTR2A, USP8, HLA-DQB1, HSPA9, ITGB2, SHANK3, MKS1, CASP8, AIRE, SPRY2, SDHB, FBN1, BBS2, MOG, LBR, IL36RN, CANT1, MTHFR, PHKG2, PDGFRB, BBS12, LEPR, MYH11, PIK3R1, SDHD, PMM2, TRPM1, PRMT7, ABCB1, INVS, NR3C2, EXTL3, PRDX1, GHRL, SDHC, LPL, CACNA1C, PAM16, RBM12, CEP164, SMARCA2, KRT1, YY1AP1, CCL11, CTRC, F5, HDAC8, LRP6, MASP2, CFHR3, MRAP2, TCF7L2, FCGR2B, PPP1R15B, SPG11, PDX1, SLC26A4, FMR1, NR3C1, ERCC8, DCLRE1C, NOTCH2, SEC23B, TREX1, CD3G, CREBBP, IL10RB, CCDC28B, SDC3, MS4A2, POLD1, UBR1, BSCL2, SLC30A8, PKD1, CFH, TBX1, GBA1, NSDHL, AFF4, KLF11, NSMCE3, GNAS, MC3R, RFXANK, CARTPT, DSG1, ARL6
Column: 41467_2022_34016_MOESM5_ESM.xlsx-Causal_genes_from_OMIM-Gene_ID
Caption: that mediate the associations between GWAS loci and traits of interest. Following Barbeira et al.**2**  Supplementary Data 2

Genes (26): PCSK9, JAK2, LDLR, H1-5, PPARA, APOB, FGB, DSCAML1, APOA5, SLC25A30, LIPC, SCARB1, GCKR, COL18A1, EIF3G, LPL, ABCA1, TNXB, APOE, LIPG, ZGLP1, NPC1L1, PCK1, PAFAH1B2, A1CF, APOC3
Column: 41467_2022_34016_MOESM5_ESM.xlsx-Causal_genes_from_EWAS-Gene
Caption: that mediate the associations between GWAS loci and traits of interest. Following Barbeira et al.**2**  Supplementary Data 2

Genes (145): ID2, SUOX, MED24, SEPTIN8, IER3, ZKSCAN3, TMEM258, FADS2, CYP21A2, NDFIP1, PGAP3, EEFSEC, CSNK2B, SLC25A46, SLC22A5, PRRC2A, STARD3, DDAH2, NMT1, RABGAP1L, RCOR1, ADAM19, TCF19, ADORA3, LEMD2, RPS26, AGPAT1, KIF3A, DCAKD, BBS12, HSPA1A, EGFL8, HEXIM2, FADS1, CD247, EFEMP2, FCER1A, UBAC2, CCHCR1, HLA-DQA1, TNXB, GRN, MPDU1, VWA7, KIF1B, STAT6, IL2RA, HLA-DPA1, MICA, ZBTB12, ORMDL3, HOXB4, CXCR5, TDRKH, DDR1, NFKBIL1, TRIM10, TOP2A, NCOR2, MEI1, LY6G5B, ABCF1, ZNF76, FNDC9, RERE, IKZF3, IL4R, FAM89B, DEF6, PRKCQ, KDM8, CRAT, PRSS16, ZKSCAN4, H2BC5, SLC22A4, HLA-DRB1, GSDMB, HLA-E, GP9, C4A, IL18R1, MICB, MAPRE1, LTA, ITPKA, C4B, SAPCD1, P4HA2, PSMB9, TLR6, ERBB3, PPP1R18, HLA-DQA2, SIK2, VARS1, PPP1R1B, ATP6V1G2, OR2B6, NEMP1, FAM114A1, RTF1, ATF6B, GNGT2, PGBD1, C6orf47, TMEM201, HLA-DRB5, NELFE, HLA-B, NSMCE1, VARS2, MPIG6B, HLA-DQB2, HLA-DQB1, WDR36, SMAD3, TLR10, ENO1, BLTP1, AHI1, PMM1, IL18RAP, APOM, EXOC6, PPT2, CASC3, BAG6, ADORA1, LY6G5C, CLIC1, ILRUN, TAP1, CAMK4, TEF, DESI1, MDC1, UNC13D, NEU1, NOTCH4, BTN3A2, DDX39B, HOXB3, SNU13, FLOT1
Column: 41467_2022_34016_MOESM4_ESM.xlsx-AST-Gene_name
Caption: 24 traits (Ntotal ≈ 5,600,000 without adjusting for sample overlap across studies, Supplementary Data **1**)  Supplementary Data 1

Genes (145): MED24, SUOX, CCHCR1, VARS2, BTN3A2, DEF6, TMEM258, VWA7, APOM, MEI1, NFKBIL1, LY6G5C, BBS12, LY6G5B, HOXB3, BAG6, TMEM201, ZBTB12, CRAT, WDR36, PRKCQ, FAM89B, NMT1, LEMD2, TLR6, EGFL8, IKZF3, UNC13D, RTF1, TOP2A, CSNK2B, PRSS16, SAPCD1, STAT6, CAMK4, IL4R, RERE, FADS1, TDRKH, SLC22A4, C4B, AHI1, SLC22A5, ZKSCAN4, NDFIP1, MICB, KIF1B, AGPAT1, EXOC6, NEMP1, CD247, NELFE, ADORA1, ATF6B, PSMB9, PGAP3, RCOR1, DDAH2, HLA-DRB1, CASC3, PPP1R1B, TMIGD3, HLA-DQB2, HLA-E, BLTP1, CXCR5, RPS26, GSDMB, SNU13, LTA, SLC25A46, TNXB, DCAKD, NSMCE1, C6orf47, ATP6V1G2, ERBB3, PGBD1, GNGT2, TLR10, ADAM19, GRN, IL18RAP, C4A, MPDU1, ID2, PPP1R18, ITPKA, HLA-DQB1, FLOT1, CLIC1, FADS2, TEF, FCER1A, PMM1, HEXIM2, DESI1, PRRC2A, IL18R1, ABCF1, TAP1, STARD3, HOXB4, SIK2, NCOR2, FNDC9, HLA-DQA1, ZNF76, ZKSCAN3, DDR1, HLA-DPA1, EEFSEC, HLA-B, KDM8, CYP21A2, MPIG6B, IER3, SEPTIN8, ILRUN, NEU1, EFEMP2, RABGAP1L, GP9, HLA-DQA2, NOTCH4, SMAD3, TCF19, ORMDL3, ENO1, KIF3A, IL2RA, VARS1, HSPA1A, H2BC5, PPT2, P4HA2, TRIM10, MDC1, FAM114A1, MICA, HLA-DRB5, UBAC2, MAPRE1, OR2B6, DDX39B
Column: 41467_2022_34016_MOESM4_ESM.xlsx-AST-Gene_ID
Caption: 24 traits (Ntotal ≈ 5,600,000 without adjusting for sample overlap across studies, Supplementary Data **1**)  Supplementary Data 1

Genes (475): NBL1, ZNFX1, COX5A, IGF1R, CEND1, MFSD2A, MAPKAPK3, UBA7, C4B, SLC16A3, ATP6V1E1, RRN3, PRUNE1, GNAI3, AMIGO1, TAF4B, KDM3A, RAPSN, NELFE, FERMT3, MFHAS1, NCF1, GMEB2, DZIP3, LUZP1, GTF2IRD2, PGBD1, NEK4, MTIF3, CCDC18, PHKG2, ZNF646, HAT1, CNNM2, ZNF664, FAM167A, EEF2, ACTR1B, FIBP, INTS14, SHTN1, IL20RB, CD151, ITIH3, ZNF197, UBN1, CLEC18A, BBX, INO80E, ISCA1, LOXL4, POGZ, MACF1, DNASE2, CENPC, FNBP4, ERI1, NRN1, CMIP, ZNF501, PABPC4, GPX1, TARDBP, PDCD10, ARG1, INVS, PPP2R3A, ASB16, RIC8A, BRICD5, ATP2A1, SGCB, POMC, RUFY1, ORAI3, DPY19L4, SWI5, BLTP3A, QTMAN, EGFL8, DPY19L1, DCAF4, PADI2, PIK3C3, BAZ1A, ZNF655, BNIPL, SNX32, MAP4, TMED6, ZNF512, ZNHIT3, TRIM73, CTSW, RPP25L, GDPD3, FANCD2, PPL, APOM, FGFR1, SLC25A42, NFAT5, FAM216A, FASN, CDC42SE1, LTO1, TP53, LCMT2, MYO19, CTDSPL2, R3HCC1L, CATSPER2, ARFGEF2, ZMIZ2, YPEL3, C3orf38, MAPK3, SCAMP2, SRR, LGSN, CERT1, SULT1A1, RMDN1, ZBTB7B, MAST3, DDX27, ARMC5, SNX3, ZKSCAN5, PDPR, HLA-G, GPN3, CUTA, DNASE1, SYNE1, KNOP1, VPS37B, AP3B1, UBASH3B, RILPL2, CCHCR1, DHX36, RHOT1, LANCL1, NFKBIL1, CCDC17, VPS29, MLST8, MED20, DNMT3A, ATP13A2, PEPD, VGLL4, BAG5, LDB2, SNX19, RETREG2, MAST2, YWHAZ, TNFRSF14, ADD1, NINL, NLRC3, ADCY3, SMCHD1, SEPHS2, PML, APPL2, SEMA7A, RPN1, TAOK2, L1TD1, LYSET, UBL7, SELENBP1, ZNF35, MPIG6B, SLC5A2, CCDC57, AP2A2, SLC75A1, DHRS11, MICB, SMAD3, TRIM10, HMBS, CST7, KCNA3, GPR150, FKBP1B, PHF13, UBE2R2, HSD17B12, C3orf18, ZNF48, GRK4, MTOR, FBXO46, TUFM, ZNF394, TXNDC5, CCDC92, CLN3, SUOX, GGNBP2, SECISBP2, BATF2, ZNF502, CYP27A1, MELTF, RAC1, HOXA9, RBM6, MDH1, BEND5, MVP, PPP1CB, TSSK6, CPNE7, LRRC27, SKIC2, KCTD13, PTPRN, SAE1, ANKK1, SH3YL1, ZNF19, HLTF, HIP1R, MIB2, FUT8, GTF2I, EXOC3L2, HSD3B7, APEH, POC5, GDF15, MLLT11, BCL10, HLA-DQA1, CDIPT, RFT1, STRADA, CD164, LRRC43, PTPRJ, CHRNB1, MPI, MED23, TRIP12, PRXL2B, GALK1, NFE2L1, MLX, PSMD13, KBTBD4, PAM, PNPLA2, CD82, IL27, ETS2, TCF7L2, EHBP1L1, CDK11A, ZNF608, B3GNT9, LY6G5B, USP37, H1-4, OGDH, NPIPB7, EVI5, ABHD12, CENPO, MED27, MPV17L2, RPL22L1, TSPAN4, MAPDA, FDFT1, PIDD1, ETV5, ALKBH3, FARS2, C4A, AS3MT, SETD1A, MST1R, ARPC1B, UTP4, LRIG1, MUS81, NPIPB3, SH2B1, RBBP6, RAPGEF2, TMOD2, HYOU1, PTGR2, TSSK3, ADARB1, CYP17A1, PTGFR, KLHL26, RAMAC, SSBP2, BMAL1, WDR82, SNRPC, ENTPD6, ANKLE2, UBXN7, NT5C2, TAF5, RERE, CAMKMT, TTC21B, GPR20, N4BP2L1, TBX6, PTRHD1, LTBP3, PPM1K, MAU2, COLQ, TOE1, CCND3, TRAF3, ESRRA, MYBPC3, DAXX, VDAC2, SULT1A2, RMC1, ATP8B3, HYPK, UNC13D, WARS2, L3MBTL3, CFAP119, KIF22, EPS8L2, DOHH, BTBD2, ABCC5, ACOT2, MADD, SNAPC3, POFUT3, STX1B, SCAMP4, NTHL1, RPS18, ICA1L, ZCCHC8, SLC35E2B, TRMT61B, ARMC12, PRDX5, IL12RB1, SGF29, PSMD9, SLC68A1, RPS26, HAUS3, BLK, PSMA5, CCNL1, HMGN1, C1QTNF4, RNF103, TTLL4, VIT, RPS10, PAX5, KIF15, MEAF6, NDUFA13, ARPC3, USP3, SYNC, STK24, ZNF668, GOLGA3, ZNF747, SPNS1, PDE6G, PAGR1, SLC5A11, DCP1B, SERPINC1, CENPM, GALC, BCKDK, POP5, ILRUN, RAD9B, CNOT9, ITIH4, DAG1, PWWP2B, DDB2, HYAL3, FANCL, ARVCF, ZBTB7A, EXOSC6, TMEM60, RBM5, VPS11, ZNF688, ANAPC4, TTC7B, DYNLT2B, UBE2Q2, UBE3B, NCKAP5L, PPP1R3B, VIL1, SLC35G5, PYGB, MON1A, ATXN2L, THAP12, JMJD4, CASP9, CFAP251, SMARCD2, NR1H3, ZNF101, GYG1, MTMR9, EIF3C, BTD, ATF6B, SLC25A12, VKORC1, RSRC1, MAP2K2, COG4, LYZ, YJEFN3, ZNF322, NHERF4, ZKSCAN4, BMP8A, ZNF142, COMMD3, CHMP3, MAP2K5, ZCCHC17, TRPT1, PIGK, DNAJC27, STRIP1, TM4SF19, FOSL1, POM121C, CRACR2B, ERBB3, FARP1, KCNH2, POC1B, FRS3, SNIP1, PSMC3, NUP210, ST3GAL2, TSHZ2, NEO1, KLC1, DDX19B, NEIL2, SLC35G2, DPYSL4
Column: 41467_2022_34016_MOESM4_ESM.xlsx-BMI-Gene_name
Caption: 24 traits (Ntotal ≈ 5,600,000 without adjusting for sample overlap across studies, Supplementary Data **1**)  Supplementary Data 1

Genes (469): MAP2K2, RAC1, RUFY1, VPS37B, MTIF3, L1TD1, NEK4, KLHL26, ETV5, HOXA9, SLC5A11, COX5A, CFAP251, ZNF142, ARG1, CAMKMT, ZNF322, USP3, VDAC2, CCDC18, INVS, RPS26, LRRC27, SGF29, RAMAC, ATP13A2, RILPL2, SECISBP2, TAF4B, MAP4, MLX, ERBB3, BMP8A, POC1B, DCP1B, TSPAN4, DAG1, ZNF646, CASP9, RSRC1, NUP210, CCNL1, SPDYE5, ZBTB7B, MDH1, PRUNE1, TXNDC5, CMIP, TSSK6, ZMIZ2, RRN3, SNRPC, HMBS, PTGFR, CYP17A1, STRADA, ARPC1B, MVP, LRIG1, PHKG2, PAM, POMC, L3MBTL3, SERPINC1, SCAMP2, ANKK1, EVI5, NCF1, MELTF, COLQ, FAM167A, COMMD3, ZNF655, MFHAS1, RETREG2, PPM1K, SEMA7A, ARVCF, PDE6G, SPNS1, GPX1, YJEFN3, SLC16A3, JMJD4, TTLL4, CENPC, KDM3A, DDB2, DNASE1, SULT1A2, CCDC17, CST7, BRICD5, ZKSCAN4, NFE2L1, STK24, MAPKAPK3, SGCB, GPR150, BTBD2, ZBTB7A, HIP1R, GNAI3, FNBP4, HLA-DQA1, PTPRN, HSD17B12, GTF2IRD2, SLC5A2, LCMT2, TMOD2, CD164, TOE1, DCAF4, CNNM2, CLEC18A, ADARB1, NTHL1, MED23, AS3MT, MPV17L2, MACF1, TARDBP, OGDH, CEND1, NCKAP5L, SLC25A42, TRIM10, BNIPL, MICB, SH3YL1, CERT1, BEND5, FIBP, PEPD, HYAL3, PIGK, LTBP3, DPYSL4, FANCD2, ZNF394, HAT1, TRPT1, PTRHD1, ZNF197, DOHH, MED27, KLC1, CTDSPL2, ISCA1, TP53, ANAPC4, NEIL2, FRS3, NEO1, MAST2, EEF2, MPI, MAPDA, ZNF512, RIC8A, MAPK3, PIDD1, MTOR, RPL22L1, PADI2, ZNF19, LANCL1, WDR82, ZNFX1, CCDC92, PPL, DNASE2, ERI1, BCKDK, ICA1L, ZNF608, TNFRSF14, GYG1, LY6G5B, RAD9B, CFAP119, APOM, ANKLE2, MLST8, TCF7L2, CYP27A1, TRIM73, IL12RB1, TUFM, NFKBIL1, UBE2Q2, SYNE1, C1QTNF4, RAPSN, DNMT3A, HSD3B7, HYOU1, ZKSCAN5, BTD, ZNF35, LYZ, RPN1, SNX3, SAE1, C4A, KCNH2, MIB2, VPS11, SKIC2, CCND3, DZIP3, RBM5, STRIP1, ATP6V1E1, RAPGEF2, SSBP2, EGFL8, BAG5, LYSET, ZNF688, POFUT3, AP2A2, KIF15, TRAF3, AMIGO1, POP5, NPIPB12, CUTA, NHERF4, DNAJC27, ITIH3, NLRC3, YPEL3, FANCL, UNC13D, ZCCHC17, ZNF502, CENPM, RERE, BLK, MFSD2A, FAM216A, BAZ1A, CD82, MST1R, RNF103, UBA7, CHRNB1, GDF15, ARMC5, PTPRJ, B3GNT9, NDUFA13, RBM6, TRMT61B, SLC35E2B, PIK3C3, UBN1, FDFT1, SNIP1, EXOSC6, RFT1, FBXO46, APEH, N4BP2L1, ZNF664, FARP1, SNX32, LOC124902694, GPR20, SNAPC3, PRDX5, PSMD13, VIL1, NFAT5, PGBD1, ALKBH3, RPS10, FGFR1, SLC25A12, PDPR, PHF13, HMGN1, MYBPC3, THAP12, SMARCD2, TM4SF19, FKBP1B, AP3B1, SH2B1, RMC1, MON1A, ZNF48, ASB16, IL20RB, ATP8B3, HLTF, COG4, EHBP1L1, CDC42SE1, H1-4, PABPC4, SMAD3, SULT1A1, CCDC57, ILRUN, CNOT9, RPS18, SCAMP4, SELENBP1, VPS29, MAP2K5, R3HCC1L, POGZ, NPIPB11, TRIP12, SUOX, GDPD3, TMED6, CENPO, BBX, MPIG6B, UBASH3B, ZNF501, UBL7, VIT, PSMD9, TAOK2, CRACR2B, CCHCR1, LUZP1, NRN1, FOSL1, ENTPD6, ARFGEF2, BATF2, SHTN1, LGSN, QTMAN, SNX19, DAXX, YWHAZ, DPY19L4, TTC21B, IGF1R, UBE3B, TBX6, GMEB2, INO80E, HAUS3, PPP1CB, SLC35G2, ST3GAL2, BLTP3A, STX1B, ADD1, C4B, GRK4, RMDN1, MUS81, LDB2, TSSK3, ZNF747, MEAF6, NELFE, TSHZ2, GALC, PWWP2B, GALK1, ABHD12, EPS8L2, RHOT1, MLLT11, KNOP1, SRR, PSMA5, APPL2, NT5C2, ZNF668, BMAL1, HLA-G, SEPHS2, NPIPB6, DPY19L1, PRXL2B, NINL, PNPLA2, CATSPER2, ATXN2L, ADCY3, PAX5, INTS14, ATP2A1, IL27, PPP2R3A, KBTBD4, SLC35G5, UTP4, GPN3, FUT8, ESRRA, TMEM60, MED20, PPP1R3B, HYPK, RBBP6, C3orf38, SWI5, VKORC1, PDCD10, FASN, POC5, ORAI3, WARS2, CTSW, ZNF101, PSMC3, PYGB, ACTR1B, ZCCHC8, LRRC43, DDX27, SLC68A1, FARS2, DDX19B, CDIPT, NR1H3, CLN3, MAU2, ARMC12, CHMP3, MAST3, SLC75A1, FERMT3, KIF22, SMCHD1, VGLL4, CENPX, BCL10, USP37, ITIH4, UBE2R2, TTC7B, MADD, TAF5, SYNC, ATF6B, RPP25L, ARPC3, GOLGA3, LTO1, MTMR9, ABCC5, PTGR2, SETD1A, CDK11A, LOXL4, CPNE7, DYNLT2B, UBXN7, PML, CD151, C3orf18, EIF3C, DHX36, ETS2, NAA80, ACOT2
Column: 41467_2022_34016_MOESM4_ESM.xlsx-BMI-Gene_ID
Caption: 24 traits (Ntotal ≈ 5,600,000 without adjusting for sample overlap across studies, Supplementary Data **1**)  Supplementary Data 1

Genes (31): TLR5, DERA, ABO, QTRT1, LIPA, FAM177B, BCAR1, MAST1, VAMP8, TRAFD1, SMARCA4, RNF181, PCBP4, RANBP2, FES, SWAP70, POC1B, NT5C2, CDKN2A, DNM2, TSPAN14, FHL3, ILF3, H2AZ2, MAT2A, IL6R, SF3A3, GPX1, TAF1A, PSRC1, ORAI3
Column: 41467_2022_34016_MOESM4_ESM.xlsx-CAD-Gene_name; 41467_2022_34016_MOESM4_ESM.xlsx-CAD-Gene_ID
Caption: 24 traits (Ntotal ≈ 5,600,000 without adjusting for sample overlap across studies, Supplementary Data **1**)  Supplementary Data 1

Genes (450): LANCL2, MIMS1, FAM177A1, KIF15, KLK2, DHDH, TIMM10B, MTHFR, SFTPB, LARS1, TNFRSF9, HCK, SPATS2L, NR3C1, ST3GAL2, HELB, TRIM11, RFESD, CFAP161, MIEF2, NDUFV3, RPS6KA2, PLXNA1, UCP2, SENP7, CXCL8, TM6SF1, TBX21, SENP1, LIF, ADRM1, POLR2D, FBXL22, TPCN1, ZFPM1, CACNB2, LBH, TMEM170A, AHRR, CHMP3, SIPA1L2, TRIM13, CABIN1, NSMCE1, CCDC18, PCID2, GPR141, COX5A, MRPS27, SLF1, WNT6, KLRG1, CCDC180, SKIL, MYO1C, ZNF384, NSF, SPATA2, TPRG1, TIMD4, RALGAPA2, ZBTB14, UIMC1, ERCC5, GAS2, PTEN, STIP1, CENPT, DFFB, PELO, MTMR12, PREX1, LSM12, KIFAP3, PVR, R3HDM2, FAAH, FMO4, TRIM59, MBTD1, USP45, CNNM2, GTF3C6, XPNPEP1, TLNRD1, RBPMS, UBE2E2, HCN2, STAU1, UQCC1, TMEM42, PIBF1, ZNF236, PTGES3L, GRIP1, DHRS7, DYNC1LI2, P2RY12, DCP1A, ANKRD18A, LRIG1, KLHL9, ZC3H18, GOLT1A, HNRNPR, H3C4, TTYH1, ARID1B, TAF5, NME1, SUSD6, BRMS1L, SPCS1, PAPOLA, MTMR9, KNDC1, ASIC3, ABLIM3, GALNT4, MBOAT4, SPINDOC, TICRR, CSK, PLD3, PCOLCE, HLA-E, TCTN1, GOLIM4, HEATR5A, PEX2, BCL2L1, DISP3, ODF2L, PLPPR3, PGAP2, ETFB, ANKRD26, FUCA2, RGMB, SPEF2, ULK1, LCMT1, ITPR3, PAK1IP1, ANKHD1, PAF1, ERN1, CATSPERQ, TMEM266, GAPVD1, MAPKAPK5, POLR3H, VPS35, ESF1, NAB1, SBNO1, PCNX4, MBLAC2, MINAR1, MBD5, LURAP1L, GPBP1, CDC123, TCL1B, HP1BP3, DNMT3A, ORAI3, RHEB, SEBOX, NECAB1, PPP2R2D, C2orf42, PWP2, FBRSL1, MAT2A, SAE1, PPP1CC, ZNF521, APCDD1, CIRSR, TPRG1L, ZNF175, GPAT4, INPP5K, ZNF589, AQR, BCAS4, IFT22, RFPL2, RHOU, TBL2, FANCL, ANO5, ZNF174, CPEB4, DOCK1, DPYD, ZMYND10, ZMIZ1, GLUL, MDH1, ECHDC1, PLEKHA6, SND1, MAST1, STARD10, ATXN3, FAM91A1, DNAJC6, INTS14, CRISPLD2, AZIN1, SPOCK1, HK2, LY86, PRKD3, SMC4, C21orf91, TMEM140, RAB6A, ERCC6L2, SERPINB2, GALNT7, LTBP1, EXOC4, TVP23B, ACVR2A, ANKRD44, NRBP2, LANCL1, RRP1B, FAM120B, TMED5, TMEM170B, SNAPC4, ELFN2, ZNF284, LTA, MRPL35, ZNF697, DOCK9, PSMD11, P2RY2, GALM, SERPINI1, RIPOR2, ZNF641, METRN, LGALS9B, MBD2, LLGL1, GRAMD2B, MTX2, ATP5IF1, DCAF16, DIP2C, UBXN1, ARRDC2, TLN1, PLEKHA5, TAF1C, NBPF12, CKAP4, EVI2B, JMJD8, CD248, DDX28, LMO2, SLC35D4, FBH1, EFR3A, RRP8, ZNF26, LEF1, CAMK2G, SMTN, DR1, CYTH3, RANBP2, SLK, GCNT7, CENPO, ULK3, NAXE, JOSD1, OXER1, PRDM2, TTLL7, PARN, SGO1, ZCCHC17, MPZL3, BABAM2, ERI2, ST7L, PIGF, DCUN1D2, NUS1, BRWD1, NOL9, AP4E1, SYCE1L, TRMT61A, CACUL1, TPM3, CCSAP, KYAT1, IER3IP1, IFT74, NF2, MAP3K4, CLP1, BAG4, TSPAN9, LACC1, THADA, OXNAD1, TAP1, ZNF649, TIA1, CYREN, ZC3H15, CDC50A, LACTB2, RRP1, ST7, MEIS1, EIF5AL1, METTL5, PARP10, CD63, SLFN14, KRAS, GIMAP2, ATP5MJ, CNNM4, BAG5, IRAK1BP1, FASTKD4, DPP4, ALDH8A1, ZFP2, HIF1AN, PLA2G4B, BEAN1, EREG, DPH3, DMWD, TP53, JMJD7, KLRB1, ERCC6, NLE1, ING2, KBTBD8, RPL14, ZNF232, ZMPSTE24, ASAP3, TTBK2, GPR19, GPR155, CCR5, PTPA, ARRDC1, RASSF2, SH3RF1, MRPL28, PHETA1, FAM194C, GTF2E1, ZNF749, TMEM208, TET1, DIP2B, ANKFY1, PROZ, KYAT3, PIGQ, ZNF326, SNX3, FKBP1C, MOB1A, TTPAL, SERF2, ZNF84, AP3M1, PHIP, OXA1L, ITSN2, MDM4, BUD23, DCBLD2, MYOZ3, DMAC2L, WBP11, NDUFB8, TOGARAM2, MYO18A, SNX2, CDH24, LAX1, ADCY3, SOS1, PRKCQ, SIAH2, RNF139, LTV1, NAV1, ELOVL5, ST6GALNAC1, CNTROB, MPI, USP44, PPFIA4, RPS3A, RCN1, MON1B, RMP64, NUDT16, BTBD3, COMMD3, NAT14, TAX1BP3, ELOVL7, CMTR2, ADGRA3, MALSU1, ARMC12, MTPAP, NRDE2, SACK1A, CARS2, NR1H2, MCC, SGCB, CCL5, EBLN2, SDE2, UBXN4, SLC16A1, TCF7L1, CYP17A1, WFIKKN1, BUB1B, ZNF93, KAT6B, MRC2, IER5, TRAF3
Column: 41467_2022_34016_MOESM4_ESM.xlsx-DSTP-Gene_name
Caption: 24 traits (Ntotal ≈ 5,600,000 without adjusting for sample overlap across studies, Supplementary Data **1**)  Supplementary Data 1

Genes (446): KIF15, ADGRA3, PTEN, ZNF236, CCR5, HIF1AN, JMJD8, CCSAP, TTYH1, LANCL2, DCBLD2, SMC4, MAPKAPK5, PPFIA4, PPP2R2D, DIP2C, PELO, LACTB2, LANCL1, CFAP161, CPEB4, CCDC180, ASIC3, DR1, BUD23, ELOVL5, ST6GALNAC1, AP4E1, HCN2, TPRG1L, IRAK1BP1, MIEF2, WBP11, RAB6A, NSF, LBH, ANO5, NAB1, SLK, TRIM11, ANKRD26, TRMT61A, ZNF521, MTHFR, IFT74, DIP2B, GPBP1, PVR, ELOVL7, ZNF232, TNFRSF9, METTL5, HNRNPR, TTBK2, ANKFY1, USP45, CACNB2, P2RY2, FAM194C, PAF1, TMEM140, GPR141, HELB, SNX2, XPNPEP1, NR1H2, TTPAL, PLXNA1, ZBTB14, PRKCQ, LY86, KRAS, MCC, RANBP2, METRN, NOL9, WFIKKN1, STARD10, CRISPLD2, MYO1C, ZC3H15, GPAT4, NDUFB8, SGCB, MBD5, ZFPM1, SND1, GALM, COMMD3, SLC35D4, OXER1, PRDM2, KNDC1, CARS2, CIRSR, USP44, CLP1, JMJD7, ADRM1, MEIS1, RPS6KA2, CYTH3, ZNF589, ZMYND10, SPATS2L, TLN1, HCK, ANKHD1, KLRG1, POLR3H, MPZL3, ZC3H18, ASAP3, GOLT1A, MBOAT4, SBNO1, CENPO, UIMC1, GPR19, CD248, SPCS1, ATP5MJ, PPP1CC, AP3M1, MAT2A, MALSU1, CCDC18, WNT6, MBTD1, IER5, TRIM13, BEAN1, ZCCHC17, PHIP, PGAP2, MBLAC2, LURAP1L, TAX1BP3, ST7, TTLL7, ERI2, SPATA2, MTMR12, HP1BP3, GRAMD2B, PIBF1, SNAPC4, MBD2, PLA2G4B, SPOCK1, OXA1L, DPYD, EXOC4, SMTN, FKBP1C, NDUFV3, SERF2, RCN1, RFPL2, ALDH8A1, EREG, ESF1, RALGAPA2, ODF2L, LRIG1, HK2, GALNT7, CXCL8, MDH1, NECAB1, FASTKD4, ETFB, TPM3, SLC16A1, LAX1, CHMP3, FUCA2, GTF3C6, ZNF84, ING2, CENPT, BRWD1, PLPPR3, GAPVD1, IER3IP1, GTF2E1, BAG4, ZNF749, ELFN2, DNAJC6, TAF1C, TBX21, EVI2B, SGO1, GRIP1, MRC2, UCP2, EFR3A, NAV1, ARRDC2, P2RY12, LLGL1, LSM12, BRMS1L, ITPR3, TMEM170A, PLEKHA5, CAMK2G, ECHDC1, HNRNPA1L3, MINAR1, RRP1B, DPP4, TMEM266, AQR, RBPMS, PAPOLA, BCAS4, GLUL, NAXE, DDX28, ZMPSTE24, LMO2, UQCC1, ST3GAL2, ZNF641, R3HDM2, CNNM4, SNX3, NLE1, VTN, ACVR2A, MRPL35, APCDD1, RPS3A, LTBP1, TICRR, NAT14, GIMAP2, C21orf91, ORAI3, RRP1, RHOU, CDC50A, DPH3, FBRSL1, PARP10, UBE2E2, DCUN1D2, BTBD3, COX5A, BAG5, ZNF284, CACUL1, ARRDC1, ZNF174, SH3RF1, PAK1IP1, PLD3, PLEKHA6, ZFP2, KLK2, OXNAD1, RPL14, ARMC12, ZNF697, TRIM59, SYCE1L, ZNF649, RASSF2, TIA1, SENP7, SLF1, KAT6B, MRPS27, MON1B, GOLIM4, LEF1, KYAT3, LIF, MRPL28, TCF7L1, ZNF326, GPR155, TP53, GALNT4, FANCL, SUSD6, LARS1, SKIL, ERCC5, FBH1, STAU1, TMED5, PSMD11, ERCC6L2, FAAH, ATP5IF1, MYOZ3, MOB1A, TRAF3, TVP23B, TPRG1, RMP64, FMO4, LTA, PARN, FAM91A1, ERCC6, JOSD1, PREX1, PWP2, SERPINB2, KLHL9, PIGF, TAP1, ZMIZ1, INTS14, ATXN3, ST7L, DNMT3A, KLRB1, ANKRD44, TLNRD1, RGMB, DMAC2L, SERPINI1, SLFN14, FBXL22, CABIN1, TMEM208, RRP8, CD63, IFT22, DHRS7, PCOLCE, NUS1, SENP1, EIF5AL1, PCNX4, KBTBD8, PEX2, TET1, ANKRD18A, SPEF2, UBXN1, CYP17A1, DYNC1LI2, NRDE2, TCL1B, CSK, CDC123, NUDT16, THADA, TSPAN9, CDH24, SACK1A, SPINDOC, ABLIM3, NF2, H3C4, NME1, HEATR5A, TPCN1, AHRR, RHEB, LGALS9B, PRKD3, MPI, SAE1, LACC1, DOCK9, DCAF16, TMEM170B, FAM120B, C2orf42, MAP3K4, MTX2, INPP5K, MIMS1, BCL2L1, UBXN4, MAST1, FAM177A1, SFTPB, ERN1, TMEM42, HLA-E, GCNT7, EBLN2, DHDH, ZNF26, PHETA1, ULK1, LTV1, DMWD, MDM4, RIPOR2, CNNM2, POLR2D, VPS35, ADCY3, PTGES3L, MTPAP, ZNF384, BUB1B, TM6SF1, KIFAP3, CKAP4, BABAM2, SIAH2, CYREN, CNTROB, DISP3, SIPA1L2, TOGARAM2, ZNF175, AZIN1, ZNF93, GAS2, TIMM10B, ITSN2, ARID1B, ULK3, RFESD, PTPA, SOS1, TIMD4, CMTR2, KYAT1, DOCK1, PIGQ, TCTN1, DFFB, TAF5, STIP1, MTMR9, RNF139, PCID2, TBL2, LCMT1, PROZ, SDE2, NSMCE1, NR3C1, NRBP2
Column: 41467_2022_34016_MOESM4_ESM.xlsx-DSTP-Gene_ID
Caption: 24 traits (Ntotal ≈ 5,600,000 without adjusting for sample overlap across studies, Supplementary Data **1**)  Supplementary Data 1

Genes (291): BCL2L11, TRERF1, CTSK, PGBD1, DAXX, LRRC37A2, NFKBIL1, ADO, BATF2, CSNK2B, JAK2, TRPV4, C11orf65, KLF3, TM7SF2, MAPKAPK5, PDCD1LG2, IL18R1, NCKIPSD, IL18RAP, AUH, POR, ZPR1, ELMO1, PHETA1, MFN2, WDR36, APOM, PPT2, EXOC3L2, LMAN2L, TNFRSF10B, HLA-F, ID2, ADRB2, CFL1, CLIC1, ELOA, CNNM4, C4B, DDR1, TRIM10, SLC22A4, LEAP2, ARPC3, MEI1, PMM1, PISD, HLA-A, IRF4, HLA-DMA, POU5F1B, DDAH2, LEMD2, INPP5E, FAM43A, TSGA10IP, MUS81, GDF9, NPAT, HSPA1B, NFE2L1, ARIH2, SLC12A4, VARS2, SIRAL1, ATXN2, EBPL, SF3B4, LMAN2, HSD3B7, C2orf68, VARS1, H1-10, NOTCH4, H3C4, UBAC2, CARD11, TBX6, TMED5, CDKN2A, SLC22A5, GDPD3, LYRM7, CTSW, RRBP1, P4HA2, GRB10, NAA25, UPB1, TCTN1, HLA-DRB5, LARP4B, SEC16A, SFI1, GPX4, ARRB2, MIIP, PRR14, HLA-DQA2, TNXB, POU5F1, FAM89B, LRATD2, SLC25A17, TAOK2, NQO1, OLIG2, BTN3A2, CYP21A2, EFEMP2, ZNF165, PCNX3, RBM15B, HLA-DRB1, AMT, ALOX15, CD247, MCL1, ITPRIPL1, BAK1, NSMCE1, RPIA, NSF, MDC1, MLANA, ARID1A, KAT5, ZNF425, MAPK3, ZKSCAN4, HLA-C, GLCCI1, HLA-B, STX1B, HHEX, CDK2AP1, SKIC2, LST1, ACTA2, ACAD10, XTBD1, OAS2, SUOX, ZKSCAN3, FBF1, RPS10, ZNF786, KANSL1, MICA, PVALB, MAPKAPK3, AIF1, C4A, IFITM2, ICOSLG, VWA7, SYN2, ID3, HLA-E, YPEL3, TMEM150A, PACSIN1, ZFP90, HECTD4, IKZF2, ZBTB22, KRT1, TEF, POLR2E, ERBB3, TNFRSF1A, BANF1, P4HTM, GNGT2, SLC7A6, QRICH1, ZNF646, FAM216A, CCDC88B, RERE, RAB7A, NPIPB3, ENTR1, GLTP, GRM2, MRPS31, DR1, PRSS16, CCDC71, NFE2, FKBPL, ANKRD33B, IMPG2, CYB561D2, C3orf18, CLMB, SENP7, ZNF282, MYO19, BEND3, TAPBP, TMEM258, IL4R, ALDH2, ZFP57, FADS1, MED11, FNIP1, SRPRA, TNFRSF10C, RBM5, TMEM131, CD200R1, OR2B6, IER5, CIART, WDR6, KCTD13, HSPA1A, ARL17A, OLIG1, TMEM127, RAPGEF6, KIAA2013, NFATC3, GNPTAB, PRRC2A, TMEM116, WNT3, GPANK1, HLA-DQA1, EP300, PLOD1, SRPK1, TRAFD1, BRD10, MPIG6B, LY6G5B, INO80E, LTA, IER3, CCHCR1, NDFIP1, PLCL2, ZNF398, MAP3K11, C11orf68, BCL2A1, PLEKHM1, MCHR1, SNX32, MVK, EGFL8, MCM4, ACSL6, GABBR1, TRNT1, KIF3A, ARID5A, RGS14, LY6G5C, ST3GAL6, NEU1, FIBP, CNTROB, FUCA1, RIPOR1, HIVEP3, ZNRD2, BAX, RPS26, TNFSF13, MPDU1, YIF1A, POLR1H, ATF6B, H2AC6, AGPAT1, RUVBL2, HLA-G, IL1R2, ATP6V1G2, H4C12, APBB1IP, GBGT1, NCR3, FLOT1, DSTN, SLC7A8, FOXO1
Column: 41467_2022_34016_MOESM4_ESM.xlsx-EOC-Gene_name
Caption: 24 traits (Ntotal ≈ 5,600,000 without adjusting for sample overlap across studies, Supplementary Data **1**)  Supplementary Data 1

Genes (288): ITPRIPL1, IER5, TM7SF2, IER3, NSF, PDCD1LG2, SUOX, IMPG2, PLCL2, POU5F1, RAPGEF6, NFATC3, WNT3, LY6G5C, ELOA, KLF3, MAPKAPK5, PMM1, GLTP, NSMCE1, RERE, XTBD1, NOTCH4, MED11, ST3GAL6, JAK2, IL18R1, NPAT, LMAN2, ARL17A, MVK, CYP21A2, PCNX3, ADO, NCR3, BAK1, ZFP90, KIF3A, CTSK, IRF4, IL1R2, CLIC1, CNNM4, BCL2L11, LST1, EP300, CD200R1, ACAD10, HECTD4, MCM4, GRM2, SEC16A, VWA7, MIIP, TMEM127, VARS1, TMEM131, TMED5, ATP6V1G2, TNFRSF10B, GPX4, INPP5E, ERBB3, INO80E, CYB561D2, GABBR1, YPEL3, MLANA, MPIG6B, KRT1, HLA-B, HLA-DMA, TNFRSF10C, RPIA, APBB1IP, GNGT2, PGBD1, RPS10, MFN2, APOM, CARD11, GBGT1, TNXB, PLEKHM1, CCDC71, HSD3B7, C4B, SLC7A6, ZNRD2, FAM216A, NAA25, MUS81, MDC1, ID2, ICOSLG, IFITM2, FAM89B, P4HTM, OLIG1, PRSS16, BCL2A1, UPB1, NFE2, WDR36, QRICH1, H1-10, CDKN2A, ZNF282, SRPRA, ZFP57, AIF1, SIRAL1, MICA, PVALB, LYRM7, NFKBIL1, FNIP1, ZNF786, LEAP2, ZBTB22, LARP4B, SNX32, FOXO1, SFI1, FKBPL, LOC124902694, PLOD1, STX1B, MRPS31, SLC22A4, PPT2, TRAFD1, SLC12A4, CCDC88B, IKZF2, BANF1, BRD10, TRERF1, POLR1H, TMEM258, LRRC37A2, TEF, IL18RAP, GRB10, ARRB2, OLIG2, FBF1, H3C4, DR1, BTN3A2, ARID1A, KIAA2013, TMEM116, OR2B6, SLC7A8, WDR6, ACSL6, BATF2, PACSIN1, ARID5A, HLA-DQA1, BAX, HIVEP3, ALOX15, EFEMP2, C4A, HSPA1B, LRATD2, TRPV4, ANKRD33B, TRIM10, NQO1, ZPR1, CCHCR1, GNPTAB, TCTN1, TSGA10IP, RPS26, SKIC2, HLA-DRB5, ZNF165, C2orf68, MAPK3, CD247, SENP7, ZNF425, TAOK2, HLA-DQA2, ARPC3, ADRB2, AMT, P4HA2, HLA-C, POLR2E, RRBP1, CDK2AP1, LTA, AUH, NDFIP1, H2AC6, ATF6B, CFL1, ELMO1, ZNF398, MPDU1, ATXN2, TBX6, VARS2, ZKSCAN3, ENTR1, EGFL8, PHETA1, FADS1, HLA-G, MAP3K11, MCL1, SYN2, ZKSCAN4, TAPBP, GDF9, GPANK1, GLCCI1, MAPKAPK3, FUCA1, NCKIPSD, FAM43A, NFE2L1, HLA-DRB1, LEMD2, DDR1, SRPK1, PRR14, LY6G5B, ID3, SLC25A17, RBM5, OAS2, HLA-F, C3orf18, CLMB, DAXX, POU5F1B, CSNK2B, POR, AGPAT1, RGS14, IL4R, ZNF646, DSTN, TNFSF13, MCHR1, CIART, RIPOR1, UBAC2, SF3B4, C11orf65, EBPL, KANSL1, HLA-A, ZSCAN26, BEND3, KAT5, LMAN2L, RAB7A, TNFRSF1A, TMEM150A, CNTROB, NEU1, FIBP, PRRC2A, TRNT1, DDAH2, PISD, RUVBL2, FLOT1, CTSW, HHEX, ARIH2, GDPD3, ALDH2, YIF1A, ACTA2, C11orf68, NPIPB12, MEI1, HLA-E, HSPA1A, SLC22A5
Column: 41467_2022_34016_MOESM4_ESM.xlsx-EOC-Gene_ID
Caption: 24 traits (Ntotal ≈ 5,600,000 without adjusting for sample overlap across studies, Supplementary Data **1**)  Supplementary Data 1

Paper: PMC9593997 (part 1 of 3)
